Paper: PMC6755162
Source: Rummagene, which extracts columns of genes from supplementary tables. Genes are given as human symbols even where the study used another organism, and not in the table's order.

Column: mmr-20-04-3475.nxml--A_Upregulated_DEGs
Caption: was constructed (Fig. 6). The top 20 nodes with high degrees are presented in **Table IV**  Topological property scores for the top 20 nodes in the TF-target regulatory networkNodeHEY1PHOX2BHOXC6B, Downregulated DEGsTFAP2AMITFSMAD3RUNX1PAX6AHRVDRRUNX2FOXP2FLI1MMP2METIGFBP3IL6WWTR1OTX2NR3C1
Genes (20): HOXC6 HEY1 VDR AHR FOXP2 IL6 OTX2 MMP2 NR3C1 PAX6 PHOX2B FLI1 MITF SMAD3 WWTR1 RUNX2 TFAP2A RUNX1 IGFBP3 MET
